Paper: PMC6984796 (part 4 of 16)
Source: Rummagene, which extracts columns of genes from supplementary tables. Genes are given as human symbols even where the study used another organism, and not in the table's order.

Column: Supplementary_Data2.xlsx-Hx_scr_MDA-MB468-Homo_sapiens_hg19__Gene; Supplementary_Data2.xlsx-Hx_scr_MDA-MB468-Gene_Cards; Supplementary_Data2.xlsx-Hx_scr_MDA-MB468-gene_name_Homo_sapiens_hg19__Gene
Caption: expressed between siMB and MB+ control cells under equivalent oxygen conditions (Tables I and **SI**)
Genes (1372): AAGAB, AARS1, AATF, ABCA3, ABCF1, ABCF2, ABHD11, ABTB2, ACAT1, ACAT2, ACBD3, ACCS, ACD, ACER3, ACIN1, ACOX1, ACP6, ACSF2, ACSF3, ACSS2, ACTB, ACTN4, ACTR1B, ACTR5, ADAM15, ADAR, ADAT1, ADCK2, ADCY3, ADGRF1, ADGRG1, ADGRG6, ADPRS, AFG2B, AFTPH, AGA, AGAP1, AGRN, AHCTF1, AHDC1, AHI1, AHNAK, AIFM1, AIP, AK4, AKAP10, AKAP8L, AKAP9, AKR1B10, AKR7A2, ALCAM, ALDH16A1, ALDH1B1, ALDH3B2, ALDH5A1, ALDH7A1, ALDH9A1, ALG5, ALG6, ALKBH3, ALMS1, ALPG, ALPP, AMOTL2, AMZ2, ANKRD12, ANKRD17, ANKRD27, ANKRD52, ANKS1A, ANO1, ANP32E, ANPEP, ANXA7, AP1B1, AP1G1, AP2A2, AP2S1, AP3B1, AP3D1, AP5M1, APBB3, APIP, APMAP, APOBEC3B, APOL1, APOL2, APOL3, ARCN1, ARF1, ARFGAP2, ARFGAP3, ARGLU1, ARHGAP11A, ARHGAP29, ARHGEF10L, ARHGEF11, ARHGEF37, ARSA, ARVCF, ASAP1, ASAP2, ASCC2, ASCC3, ASNS, ASNSD1, ASPM, ASPSCR1, ASXL1, ATAD3A, ATAD3B, ATF4, ATF7IP, ATG2A, ATG4B, ATG4D, ATIC, ATL2, ATP2C2, ATP5F1C, ATP6V0A4, ATP6V1B1, ATRAID, ATXN3, AURKA, AVL9, B3GNT3, BAG1, BAG6, BARD1, BBS2, BCAM, BCAP29, BCAS4, BCL3, BCR, BICDL2, BIN2, BLVRA, BMS1, BRAT1, BRD9, BSG, BUB1B, BZW1, C11orf24, C11orf68, C19orf53, C1orf116, C1orf174, C20orf96, C22orf23, C2orf76, C6orf132, C6orf15, CACYBP, CALML5, CALR, CAP1, CAPG, CAPN2, CAPRIN1, CARMIL1, CASP4, CBLC, CBX3, CBX8, CCDC137, CCDC28A, CCDC50, CCDC6, CCDC69, CCDC82, CCDC9, CCDC90B, CCDC91, CCDC9B, CCHCR1, CCNA2, CCNB1IP1, CCND3, CCNO, CCT5, CCT6A, CCT7, CCZ1, CCZ1B, CD109, CD276, CD320, CD44, CDC25B, CDC27, CDC42BPA, CDC42EP1, CDC6, CDCA2, CDK11B, CDK5RAP2, CDT1, CEBPB, CEBPZ, CELSR1, CENPF, CENPI, CENPM, CENPQ, CEP170B, CEP192, CEP55, CFAP36, CHAF1A, CHCHD10, CHD1, CHD1L, CHD4, CHEK1, CHID1, CHORDC1, CHPF, CHPF2, CHRAC1, CHST12, CHTF18, CIAPIN1, CIBAR1, CIZ1, CKAP2, CKAP2L, CLASRP, CLDN8, CLIP2, CLK1, CLPTM1, CMPK1, CMSS1, CNDP2, CNKSR1, CNOT12, CNPPD1, CNTROB, COA7, COG3, COG4, COG5, COL18A1, COMMD10, COMMD2, COMMD8, COPA, COPG1, COPG2, COPRS, COPS7A, COQ3, COQ4, COQ6, COX10, COX4I1, CPNE1, CPOX, CPSF3, CPVL, CRNKL1, CRYBG2, CSAG1, CSF1, CSF2RA, CTNND1, CTSB, CTSC, CTSH, CTTN, CTU2, CUX1, CWC22, CXCL16, CYB561, CYB5R2, CYBA, CYP20A1, CYP4B1, CYTH2, DAG1, DALRD3, DAPK1, DAPL1, DBI, DBN1, DBT, DCAF13, DCAF15, DCLRE1B, DCP2, DCTN1, DCTN4, DDOST, DDX1, DDX18, DDX20, DDX27, DDX31, DDX51, DDX52, DELE1, DHCR7, DHPS, DHRSX, DHTKD1, DHX15, DLAT, DLG5, DLGAP5, DMAC1, DMAC2, DMKN, DNAAF5, DNAH11, DNAJA3, DNAJB11, DNAJC10, DNAJC13, DNAJC15, DNMT1, DNPEP, DNTTIP2, DOCK1, DPCD, DPP3, DPP7, DPYD, DR1, DSCC1, DSP, DSTN, DTL, DTX2, DTX3L, DUSP11, DUSP5, DVL1, DYNC2I2, DYNC2LI1, E2F2, E4F1, ECH1, ECI2, EDEM2, EDRF1, EEF1B2, EHBP1L1, EIF2B5, EIF3J, EIF5B, EIF6, ELAPOR1, ELF1, ELK1, ELMO3, ELP1, ELP2, ELP4, EMG1, EML4, ENOX2, ENTPD6, EPAS1, EPB41L4A, EPCAM, EPHB6, EPHX1, EPRS1, EPS15, ERCC5, ERP27, ESF1, ESPL1, EVPL, EXO1, EXO5, EXOSC9, EXT2, EZR, F2RL1, F3, FAABTP, FAAH, FAAP100, FAAP20, FAM120AOS, FAM193B, FAM220A, FANCA, FANCE, FANCG, FANCI, FARSB, FAT1, FBLN1, FBP1, FBXL5, FBXO44, FBXO5, FBXW9, FDFT1, FDPS, FEZ2, FIRRM, FKBP15, FKBP8, FLNB, FN1, FTSJ3, FUT3, FXYD5, G6PD, GAK, GANC, GART, GATD3, GBA2, GBE1, GBP1, GBP2, GBP3, GCC2, GCN1, GEMIN4, GEMIN5, GFM2, GFUS, GGA2, GGT6, GLB1, GLE1, GLMP, GLO1, GLRX2, GM2A, GMNN, GNL3, GOLGA2, GOLGA4, GOLM1, GOLM2, GON4L, GOT2, GPATCH4, GPC1, GPN2, GPRIN2, GPT2, GPX4, GRB7, GRHL1, GRIP1, GSN, GSPT1, GSR, GTF2IRD1, GTF3C5, GTPBP3, GTPBP8, GTSE1, GUCY1A1, GUSB, HADH, HADHA, HADHB, HAPSTR1, HAUS8, HCFC1, HDAC1, HDAC2, HDGF, HDLBP, HEATR1, HECTD1, HEMK2, HEXB, HIBCH, HIP1R, HJURP, HLA-A, HLA-B, HLA-C, HLA-E, HLA-F, HLA-G, HMCES, HMGA1, HMGB1, HMGB3, HMGCS1, HMGN1, HMMR, HNRNPC, HNRNPK, HNRNPM, HOMER2, HPF1, HR, HS1BP3, HSP90AA1, HSPA1A, HSPA1B, HSPBP1, IBTK, ID3, IDH1, IDH3G, IER3, IER5, IFIH1, IFIT5, IFITM2, IFNAR1, IFNGR2, IGF2R, IGSF3, IL10RB, IL15RA, IL17RB, IL17RC, IL17RE, ILF3, IMP4, IMPACT, INCENP, INF2, INPPL1, INTS11, IQCB1, IQCE, IRAK1, IRAK4, IREB2, IRF3, IRX3, IRX5, ISOC2, ITGA6, ITGB1BP1, ITGB4, ITGB5, ITM2C, ITPR3, ITPRID2, JDP2, JPH2, KANK1, KARS1, KATNB1, KCTD20, KDF1, KDM3A, KDM3B, KDM4A, KHDC1, KHNYN, KIF18A, KIF20B, KIF22, KIF23, KLK10, KLK5, KLK6, KMT5B, KPNA1, KRI1, KRR1, KRT13, KRT15, KRT19, KRT34, KRT5, KRT7, KTN1, KYNU, L3HYPDH, LAD1, LAMA4, LAMA5, LAMB1, LANCL2, LBR, LCMT1, LDAF1, LDAH, LDLRAP1, LETMD1, LGALS1, LGALS3, LGALS8, LGMN, LHPP, LIMCH1, LIPA, LLGL2, LOXL2, LRP3, LRP8, LRRFIP1, LSM14A, LSR, LSS, LYAR, LYPD3, LYPLAL1, LYRM4, LZTR1, LZTS2, MAB21L4, MACF1, MADD, MAEA, MAML1, MAN1B1, MAN2A2, MAN2B1, MAP1S, MAP3K6, MAP4K3, MAP7D3, MAPK8IP3, MARK3, MAST2, MATN2, MCEE, MCM4, MCM8, MCPH1, MDH2, ME1, MEAF6, MEAK7, MECR, MELK, MEN1, METTL25B, METTL3, METTL4, MFGE8, MFHAS1, MFN1, MFSD1, MFSD6, MGAT1, MGMT, MGST3, MIB2, MICALL2, MICB, MIIP, MIMS2, MINDY1, MINK1, MIOS, MIPEP, MIX23, MKI67, MKNK1, MLF1, MMAB, MMADHC, MMP15, MMS19, MMUT, MOCOS, MOGS, MOK, MORC4, MPC2, MPHOSPH10, MPHOSPH6, MPPE1, MPST, MRM3, MRNIP, MRPL18, MRPL37, MRPL39, MRPL46, MRPL55, MRPL9, MRPS27, MRPS35, MRS2, MRTFA, MSH3, MSRB2, MST1R, MT-ATP6, MT-CO3, MT-CYB, MT-ND2, MT-ND3, MT-ND4, MT-ND5, MTF2, MTHFD1, MTRF1L, MTRR, MUC1, MVK, MYBBP1A, MYBL2, MYEOV, MYG1, MYL12B, MYO10, MYO18A, MYO19, MYO1C, MYO1E, MYO5B, MYO9B, MYORG, MZT2A, NAA38, NADSYN1, NANS, NARS2, NAT10, NAXE, NBPF1, NBPF10, NBPF15, NCAPD2, NCAPD3, NCOA7, NCOR2, NDUFA6, NDUFS4, NDUFV3, NEDD4, NFE2L2, NFIC, NFKBIL1, NFU1, NHERF2, NHSL3, NIF3L1, NINJ1, NIPSNAP3A, NISCH, NIT1, NLE1, NLRP2, NLRX1, NME3, NOC2L, NOL10, NOL11, NOL8, NOLC1, NOMO2, NONO, NOP53, NOP56, NOTCH2, NOTCH3, NPC1, NPDC1, NPHP4, NPRL3, NQO1, NQO2, NR1H2, NRDC, NSFL1C, NSL1, NSMAF, NSMCE1, NT5C3B, NT5DC2, NT5E, NTAQ1, NTN4, NUCB2, NUCKS1, NUDCD1, NUDCD3, NUP133, NUP153, NUP205, NUP210, NUP85, NUPR2, NUSAP1, NVL, OAF, OBP2B, OBSL1, ODF2, OGDH, OGFOD3, OLFM4, OPTN, ORAI1, OSBPL2, OSER1, OSMR, OXA1L, OXNAD1, P2RY2, P3H1, P4HB, PABPC1L, PABPC4, PACS1, PACSIN3, PANK4, PARL, PASK, PATJ, PATL1, PAWR, PCDH1, PCGF2, PCM1, PCMT1, PCNT, PCNX2, PCNX4, PDCD11, PDCD4, PDE4DIP, PDHX, PDIA3, PDIA6, PDLIM5, PDLIM7, PELP1, PEPD, PERP, PEX1, PEX16, PEX2, PEX5, PFKL, PGAP6, PGLYRP4, PHF1, PHF19, PHPT1, PHRF1, PI4KA, PIEZO1, PIGK, PIGN, PIGT, PIH1D1, PIK3R3, PIM3, PIMREG, PIN4, PKD1L2, PLAAT2, PLAAT4, PLCG1, PLD2, PLEC, PLEKHA4, PLEKHA6, PLEKHG2, PLEKHG4, PLEKHM1, PLEKHM2, PLEKHN1, PLIN3, PLK2, PLOD1, PLPP2, PLRG1, PLS3, PLXNB2, PMEPA1, PML, PMVK, PNN, PNPT1, POC5, POLD1, POLDIP2, POLDIP3, POLE4, POLI, POLR1E, POLR2A, POLR2E, POLR2J, POMGNT1, POMT1, PPFIA1, PPID, PPIE, PPP1R15A, PPP1R26, PPP1R3F, PPP1R7, PPP4R3B, PRDX5, PRDX6, PREB, PREP, PRIM2, PRIMPOL, PRMT2IP, PRNP, PRODH, PROM1, PROM2, PROSER1, PRP4K, PRPF19, PRPF8, PRPSAP2, PRR14, PRR14L, PRRC2A, PRRC2B, PRRC2C, PRRG4, PSAP, PSMA4, PSMB1, PSMB7, PSMD13, PSMD3, PSMD4, PSME2, PSMF1, PSMG2, PSPH, PTGFRN, PTK7, PTPN12, PTPN23, PTPN3, PTPRA, PTTG1, PTTG1IP, PUM3, PXDN, QPRT, QSER1, QSOX1, QTMAN, R3HCC1, R3HCC1L, RAB17, RAB20, RAB23, RABGGTA, RABL6, RACK1, RAD18, RAD23A, RALA, RALY, RANGAP1, RARG, RARS1, RARS2, RAVER1, RAVER2, RBM15, RBM23, RBM28, RBM3, RBMX, RECQL4, REEP5, REXO1, RFWD3, RHOA, RHOD, RHOT2, RHPN2, RIF1, RIN3, RIOX2, RIPK2, RMND1, RNF130, RNF181, RNF216, RNF40, RNH1, RNPEP, RPF1, RPF2, RPL10, RPL10A, RPL12, RPL13, RPL14, RPL19, RPL22, RPL27A, RPL6, RPLP2, RPN2, RPP14, RPP40, RPS6KA1, RPS6KA4, RPS7, RRBP1, RRM1, RRM2, RRP1, RRP15, RRP1B, RRP36, RSRP1, RTL8A, RTL8C, RTN3, RTP4, RUVBL2, RWDD4, S100A7, S100A7A, S100A8, SAA1, SAC3D1, SACK1H, SACM1L, SAMD1, SAMM50, SBNO2, SCFD1, SCNN1A, SCOC, SCRIB, SCRN2, SCYL1, SCYL3, SDC1, SDC4, SDCBP2, SDF4, SDHAF4, SDR39U1, SEC14L1, SEC23A, SEH1L, SELENON, SELENOW, SEMA3F, SEMA4B, SENP2, SEPTIN10, SEPTIN7, SEPTIN9, SERBP1, SERINC3, SERPINB5, SERTAD1, SESN2, SETD9, SEZ6L2, SFN, SFPQ, SGCE, SGO2, SH2B2, SH2D4A, SH3BP4, SH3D19, SH3GLB2, SH3RF2, SHCBP1, SHISA4, SHLD2, SHROOM3, SIGIRR, SIRAL2, SIRT6, SKA1, SKA3, SKIC2, SKIC3, SKIL, SLC16A1, SLC25A23, SLC25A26, SLC25A43, SLC25A5, SLC26A6, SLC2A4RG, SLC30A9, SLC35E2B, SLC37A1, SLC37A4, SLC38A10, SLC39A11, SLC39A6, SLC39A7, SLC3A2, SLC41A3, SLC44A2, SLC5A6, SLC75A1, SLCO3A1, SLFN11, SLFN13, SLX9, SMARCA2, SMC6, SMG6, SMPD2, SMTN, SMUG1, SMYD2, SNAP47, SNX19, SOD2, SON, SORBS3, SOWAHC, SPAG1, SPAG7, SPC24, SPCS1, SPDL1, SPOUT1, SRD5A1, SREBF1, SRGAP2, SRM, SRP14, SRPRB, SRSF4, SSR1, SSX2IP, ST13, ST14, ST3GAL4, ST6GAL1, STAP2, STARD3, STAT3, STAU1, STAU2, STIL, STIM1, STK11IP, STN1, STRA6, STRN4, STT3A, STX10, STXBP2, SUGP2, SUMF2, SUN1, SUPT20H, SURF2, SUSD2, SWI5, SYDE2, SYMPK, SYNCRIP, SYNE4, TACSTD2, TAF1B, TAF1C, TAF2, TARBP1, TASOR, TASOR2, TBC1D16, TBC1D17, TBC1D2, TBC1D7, TBCC, TBCD, TBCE, TC2N, TCEA2, TCF19, TCHH, TCIRG1, TCP1, TDP2, TDRD7, TECPR2, TELO2, TEP1, TF, TFAP4, TFRC, THADA, THAP4, THAP7, THBS1, THG1L, THOC3, THOC5, TIMELESS, TIMM21, TIMM23, TIPIN, TJP2, TJP3, TM9SF4, TMA16, TMCO1, TMCO4, TMEM106B, TMEM120A, TMEM132A, TMEM177, TMEM18, TMEM185A, TMEM216, TMEM260, TMEM39B, TMEM79, TMEM8B, TMPO, TMPRSS2, TMPRSS3, TMPRSS4, TMTC4, TMX4, TNC, TNFAIP2, TNRC18, TOP1MT, TOPBP1, TOR1AIP1, TP53, TP53BP1, TPM1, TPR, TRAFD1, TRAPPC10, TRAPPC12, TRAPPC8, TRIM25, TRIM33, TRIM65, TRIP11, TRIP4, TRIP6, TRMT10C, TRMT6, TRMU, TRPV6, TSEN15, TSEN54, TSKU, TSLIG2, TSSC4, TST, TTC3, TTC38, TTC5, TTC9, TTYH3, TUBA1A, TUBB, TUBGCP6, TULP3, TUSC1, TVP23B, TXNDC17, TXNRD2, TYSND1, U2AF1, U2SURP, UAP1, UBAP2, UBC, UBE2J1, UBE2Q1, UBE2Q2, UBL4A, UBP1, UBR2, UBR4, UBXN11, UCK1, UCP2, UIMC1, UMPS, UNC13D, UPF3A, UQCR10, UQCRB, URB1, USE1, USP10, USP24, USP36, USP40, USP47, USP9Y, USPL1, UTP25, VAPA, VBP1, VCP, VEGFB, VEZT, VGLL4, VOPP1, VPS11, VPS33B, VRK3, WAPL, WASHC2A, WDR13, WDR18, WDR3, WDR4, WDR41, WDR46, WDR55, WDR62, WDR76, WDR90, WDSUB1, WFS1, WIPI2, WNK1, WRAP53, WWC1, XRCC1, XRCC5, XRCC6, YARS1, YBX1, YBX3, YIF1B, YTHDC2, ZBED11, ZC3H11A, ZC3H13, ZC3H7A, ZDHHC12, ZFR, ZFYVE19, ZFYVE27, ZFYVE9, ZMAT2, ZMYM1, ZNF184, ZNF185, ZNF227, ZNF274, ZNF304, ZNF318, ZNF404, ZNF469, ZNF598, ZNF692, ZNF76, ZNF83, ZNF835, ZNF875, ZNG1B, ZNRD2, ZSCAN31, ZSWIM1, ZWINT, ZYX, ZZEF1

Column: Supplementary_Data2.xlsx-Hx_scr_MDA-MB468-ENSEMBL
Caption: expressed between siMB and MB+ control cells under equivalent oxygen conditions (Tables I and **SI**)
Genes (1351): AAGAB, AARS1, ABCA3, ABCF1, ABCF2, ABHD11, ABTB2, ACAT1, ACAT2, ACBD3, ACCS, ACD, ACER3, ACIN1, ACOX1, ACP6, ACSF2, ACSF3, ACSS2, ACTB, ACTN4, ACTR1B, ACTR5, ADAM15, ADAR, ADAT1, ADCK2, ADCY3, ADGRF1, ADGRG1, ADGRG6, ADPRS, AFG2B, AFTPH, AGA, AGAP1, AGRN, AHCTF1, AHDC1, AHI1, AHNAK, AIFM1, AIP, AK4, AKAP10, AKAP8L, AKAP9, AKR1B10, AKR7A2, ALCAM, ALDH16A1, ALDH1B1, ALDH3B2, ALDH5A1, ALDH7A1, ALDH9A1, ALG5, ALG6, ALKBH3, ALMS1, ALPG, ALPP, AMOTL2, AMZ2, ANKRD12, ANKRD17, ANKRD27, ANKRD52, ANKS1A, ANO1, ANP32E, ANPEP, ANXA7, AP1B1, AP1G1, AP2A2, AP2S1, AP3B1, AP3D1, AP5M1, APBB3, APIP, APMAP, APOBEC3B, APOL1, APOL2, APOL3, ARCN1, ARF1, ARFGAP2, ARFGAP3, ARGLU1, ARHGAP11A, ARHGAP29, ARHGEF10L, ARHGEF11, ARHGEF37, ARSA, ARVCF, ASAP1, ASAP2, ASCC2, ASCC3, ASNS, ASNSD1, ASPM, ASPSCR1, ASXL1, ATAD3A, ATAD3B, ATF4, ATF7IP, ATG2A, ATG4B, ATG4D, ATIC, ATL2, ATP2C2, ATP5F1C, ATP6V0A4, ATP6V1B1, ATRAID, ATXN3, AURKA, AVL9, B3GNT3, BAG1, BAG6, BARD1, BBS2, BCAM, BCAP29, BCAS4, BCL3, BCR, BICDL2, BIN2, BLVRA, BMS1, BRAT1, BRD9, BSG, BUB1B, BZW1, C11orf24, C11orf68, C19orf53, C1orf116, C1orf174, C20orf96, C22orf23, C2orf76, C6orf132, C6orf15, CACYBP, CALML5, CALR, CAP1, CAPG, CAPN2, CAPRIN1, CARMIL1, CASP4, CBLC, CBX3, CBX8, CCDC137, CCDC28A, CCDC50, CCDC6, CCDC69, CCDC82, CCDC9, CCDC90B, CCDC91, CCDC9B, CCHCR1, CCNA2, CCNB1IP1, CCND3, CCNO, CCT5, CCT6A, CCT7, CCZ1, CCZ1B, CD109, CD276, CD320, CD44, CDC25B, CDC27, CDC42BPA, CDC42EP1, CDC6, CDCA2, CDK11B, CDK5RAP2, CDT1, CEBPB, CEBPZ, CELSR1, CENPF, CENPI, CENPM, CENPQ, CEP131, CEP170B, CEP192, CEP55, CFAP36, CHAF1A, CHCHD10, CHD1, CHD1L, CHD4, CHEK1, CHID1, CHORDC1, CHPF, CHPF2, CHRAC1, CHST12, CHTF18, CIAPIN1, CIBAR1, CIZ1, CKAP2, CKAP2L, CLASRP, CLDN8, CLIP2, CLK1, CLPTM1, CMPK1, CMSS1, CNDP2, CNKSR1, CNOT12, CNPPD1, CNTROB, COA7, COG3, COG4, COG5, COL18A1, COMMD10, COMMD2, COMMD8, COPA, COPG1, COPG2, COPRS, COPS7A, COQ3, COQ4, COQ6, COX10, COX4I1, CPNE1, CPOX, CPSF3, CPVL, CRNKL1, CRYBG1, CRYBG2, CSAG1, CSF1, CSF2RA, CTNND1, CTSB, CTSC, CTSH, CTTN, CTU2, CUX1, CWC22, CXCL16, CYB561, CYB5R2, CYBA, CYP20A1, CYP4B1, CYTH2, DAG1, DALRD3, DAPK1, DAPL1, DBI, DBN1, DBT, DCAF13, DCAF15, DCLRE1B, DCP2, DCTN1, DCTN4, DDOST, DDX1, DDX18, DDX20, DDX27, DDX31, DDX51, DELE1, DHCR7, DHPS, DHRSX, DHTKD1, DHX15, DLAT, DLG5, DLGAP5, DMAC1, DMAC2, DMKN, DNAAF5, DNAH11, DNAJA3, DNAJB11, DNAJC10, DNAJC13, DNAJC15, DNMT1, DNPEP, DNTTIP2, DOCK1, DPCD, DPP3, DPP7, DPYD, DR1, DSCC1, DSP, DSTN, DTL, DTX2, DTX3L, DUSP11, DUSP5, DVL1, DYNC2I2, DYNC2LI1, E2F2, E4F1, ECH1, ECI2, EDEM2, EDRF1, EEF1B2, EHBP1L1, EIF2B5, EIF3J, EIF5B, EIF6, ELAPOR1, ELF1, ELK1, ELMO3, ELP1, ELP2, ELP4, EMG1, EML4, ENOX2, ENTPD6, EPAS1, EPB41L4A, EPCAM, EPHB6, EPHX1, EPRS1, EPS15, ERCC5, ERP27, ESF1, ESPL1, EVPL, EXO1, EXO5, EXOSC9, EXT2, EZR, F2RL1, F3, FAABTP, FAAH, FAAP100, FAAP20, FAM120AOS, FAM193B, FAM220A, FANCA, FANCE, FANCG, FANCI, FARSB, FAT1, FBLN1, FBP1, FBXL5, FBXO44, FBXO5, FBXW9, FDFT1, FDPS, FEZ2, FIRRM, FKBP15, FKBP8, FLNB, FN1, FTSJ3, FUT3, FXYD5, G6PD, GAK, GANC, GART, GATD3, GBA2, GBE1, GBP1, GBP2, GBP3, GCC2, GCN1, GEMIN4, GEMIN5, GFM2, GFUS, GGA2, GGT6, GLB1, GLE1, GLMP, GLO1, GLRX2, GM2A, GMNN, GNL3, GOLGA2, GOLGA4, GOLM1, GOLM2, GON4L, GOT2, GPATCH4, GPC1, GPN2, GPRIN2, GPT2, GPX4, GRB7, GRHL1, GRIP1, GSN, GSPT1, GSR, GTF2IRD1, GTF3C5, GTPBP3, GTPBP8, GTSE1, GUCY1A1, GUSB, HADH, HADHA, HADHB, HAPSTR1, HAUS8, HCFC1, HDAC1, HDAC2, HDGF, HDLBP, HEATR1, HECTD1, HEMK2, HEXB, HIBCH, HIP1R, HJURP, HLA-A, HLA-B, HLA-C, HLA-E, HLA-F, HLA-G, HMCES, HMGA1, HMGB1, HMGB3, HMGCS1, HMGN1, HMMR, HNRNPC, HNRNPK, HNRNPM, HOMER2, HPF1, HR, HS1BP3, HSP90AA1, HSPA1A, HSPA1B, HSPBP1, IBTK, ID3, IDH1, IDH3G, IER3, IER5, IFIH1, IFIT5, IFITM2, IFNAR1, IFNGR2, IGF2R, IGSF3, IL10RB, IL15RA, IL17RB, IL17RC, IL17RE, ILF3, IMP4, IMPACT, INCENP, INF2, INPPL1, INTS11, IQCB1, IQCE, IRAK1, IRAK4, IREB2, IRF3, IRX3, IRX5, ISOC2, ITGA6, ITGB1BP1, ITGB4, ITGB5, ITM2C, ITPR3, ITPRID2, JDP2, JPH2, KANK1, KARS1, KATNB1, KCTD20, KDF1, KDM3A, KDM3B, KDM4A, KHDC1, KHNYN, KIF18A, KIF20B, KIF22, KIF23, KLK10, KLK5, KLK6, KMT5B, KPNA1, KRI1, KRR1, KRT13, KRT15, KRT19, KRT34, KRT5, KRT7, KTN1, KYNU, L3HYPDH, LAD1, LAMA4, LAMA5, LAMB1, LANCL2, LBR, LCMT1, LDAF1, LDAH, LDLRAP1, LETMD1, LGALS1, LGALS3, LGALS8, LGMN, LHPP, LIMCH1, LIPA, LLGL2, LOXL2, LRP3, LRP8, LRRFIP1, LSM14A, LSR, LSS, LYAR, LYPD3, LYPLAL1, LYRM4, LZTR1, LZTS2, MAB21L4, MACF1, MADD, MAEA, MAML1, MAN1B1, MAN2A2, MAN2B1, MAP1S, MAP3K6, MAP4K3, MAP7D3, MAPK8IP3, MARK3, MAST2, MATN2, MCEE, MCM4, MCM8, MCPH1, MDH2, ME1, MEAF6, MEAK7, MECR, MELK, MEN1, METTL25B, METTL3, METTL4, MFGE8, MFHAS1, MFN1, MFSD1, MFSD6, MGAT1, MGMT, MGST3, MIB2, MICALL2, MICB, MIIP, MIMS2, MINDY1, MINK1, MIOS, MIPEP, MISP3, MIX23, MKI67, MKNK1, MLF1, MMAB, MMADHC, MMP15, MMS19, MMUT, MOCOS, MOGS, MOK, MORC4, MPC2, MPHOSPH10, MPHOSPH6, MPPE1, MPST, MRM3, MRNIP, MRPL18, MRPL37, MRPL39, MRPL46, MRPL55, MRPL9, MRPS27, MRPS35, MRS2, MRTFA, MSH3, MSRB2, MST1R, MTF2, MTHFD1, MTRF1L, MTRR, MUC1, MVK, MYBBP1A, MYBL2, MYEOV, MYG1, MYL12B, MYO10, MYO18A, MYO1C, MYO1E, MYO5B, MYO9B, MYORG, MZT2A, NAA38, NADSYN1, NANS, NARS2, NAT10, NAXE, NBPF1, NCAPD2, NCAPD3, NCOA7, NCOR2, NDUFA6, NDUFS4, NDUFV3, NEDD4, NFE2L2, NFIC, NFKBIL1, NFU1, NHERF2, NHSL3, NIF3L1, NINJ1, NIPSNAP3A, NISCH, NIT1, NLE1, NLRP2, NLRX1, NME3, NOC2L, NOL10, NOL11, NOL8, NOLC1, NONO, NOP53, NOP56, NOTCH2, NOTCH3, NPC1, NPDC1, NPHP4, NPRL3, NQO1, NQO2, NR1H2, NRDC, NSFL1C, NSL1, NSMAF, NSMCE1, NT5C3B, NT5DC2, NT5E, NTAQ1, NTN4, NUCB2, NUCKS1, NUDCD1, NUDCD3, NUP133, NUP153, NUP205, NUP210, NUP85, NUPR2, NUSAP1, NVL, OAF, OBP2B, OBSL1, ODF2, OGDH, OGFOD3, OLFM4, OPTN, OSBPL2, OSER1, OSMR, OXA1L, OXNAD1, P2RY2, P3H1, P4HB, PABPC1L, PABPC4, PACS1, PACSIN3, PANK4, PARL, PASK, PATJ, PATL1, PAWR, PCDH1, PCM1, PCMT1, PCNT, PCNX2, PCNX4, PDCD11, PDCD4, PDE4DIP, PDHX, PDIA3, PDIA6, PDLIM5, PDLIM7, PELP1, PEPD, PERP, PEX1, PEX16, PEX2, PEX5, PFKL, PGAP6, PGLYRP4, PHF1, PHF19, PHPT1, PHRF1, PI4KA, PIEZO1, PIGK, PIGN, PIGT, PIH1D1, PIK3R3, PIM3, PIMREG, PIN4, PKD1L2, PLAAT2, PLAAT4, PLCG1, PLD2, PLEC, PLEKHA4, PLEKHA6, PLEKHG2, PLEKHG4, PLEKHM1, PLEKHM2, PLEKHN1, PLIN3, PLK2, PLOD1, PLPP2, PLRG1, PLS3, PLXNB2, PMEPA1, PML, PMVK, PNN, PNPT1, POC5, POLD1, POLDIP2, POLDIP3, POLE4, POLI, POLR1E, POLR2A, POLR2E, POLR2J, POMGNT1, POMT1, PPFIA1, PPID, PPIE, PPP1R15A, PPP1R26, PPP1R3F, PPP1R7, PRDX5, PRDX6, PREB, PREP, PRIM2, PRIMPOL, PRMT2IP, PRNP, PRODH, PROM1, PROM2, PROSER1, PRP4K, PRPF19, PRPF8, PRPSAP2, PRR14, PRR14L, PRRC2A, PRRC2C, PRRG4, PSAP, PSMA4, PSMB1, PSMB7, PSMD13, PSMD3, PSMD4, PSME2, PSMF1, PSMG2, PSPH, PTGFRN, PTK7, PTPN12, PTPN23, PTPN3, PTPRA, PTTG1, PTTG1IP, PUM3, PXDN, QPRT, QSER1, QSOX1, QTMAN, R3HCC1, R3HCC1L, RAB17, RAB20, RAB23, RABGGTA, RABL6, RACK1, RAD18, RAD23A, RALA, RALY, RANGAP1, RARG, RARS1, RARS2, RAVER1, RAVER2, RBM15, RBM23, RBM28, RBM3, RBMX, RECQL4, REEP5, REXO1, RFWD3, RHOA, RHOD, RHOT2, RHPN2, RIF1, RIN3, RIOX2, RIPK2, RMND1, RNF130, RNF181, RNF216, RNF40, RNH1, RNPEP, RPF1, RPF2, RPL10, RPL10A, RPL12, RPL13, RPL14, RPL19, RPL22, RPL27A, RPL6, RPLP2, RPN2, RPP14, RPP40, RPS6KA1, RPS6KA4, RPS7, RRBP1, RRM1, RRM2, RRP1, RRP15, RRP1B, RRP36, RSRP1, RTL8A, RTL8C, RTN3, RTP4, RUVBL2, RWDD4, S100A7, S100A7A, S100A8, SAA1, SAC3D1, SACK1H, SACM1L, SAMD1, SAMM50, SBNO2, SCFD1, SCNN1A, SCOC, SCRIB, SCRN2, SCYL1, SCYL3, SDC1, SDC4, SDCBP2, SDF4, SDHAF4, SDR39U1, SEC14L1, SEC23A, SEH1L, SELENON, SELENOW, SEMA3F, SEMA4B, SENP2, SEPTIN10, SEPTIN7, SEPTIN9, SERBP1, SERINC3, SERPINB5, SERTAD1, SESN2, SETD9, SEZ6L2, SFN, SFPQ, SGCE, SGO2, SH2B2, SH2D4A, SH3BP4, SH3D19, SH3GLB2, SH3RF2, SHCBP1, SHISA4, SHLD2, SHROOM3, SIGIRR, SIRAL2, SIRT6, SKA1, SKA3, SKIC2, SKIC3, SKIL, SLC16A1, SLC25A23, SLC25A26, SLC25A43, SLC25A5, SLC26A6, SLC2A4RG, SLC30A9, SLC35E2B, SLC37A1, SLC37A4, SLC38A10, SLC39A11, SLC39A6, SLC39A7, SLC3A2, SLC41A3, SLC44A2, SLC5A6, SLC75A1, SLCO3A1, SLFN11, SLFN13, SLX9, SMARCA2, SMC6, SMG6, SMPD2, SMTN, SMUG1, SMYD2, SNAP47, SNX19, SON, SORBS3, SOWAHC, SPAG1, SPAG7, SPC24, SPCS1, SPDL1, SPOUT1, SRD5A1, SREBF1, SRM, SRP14, SRPRB, SRSF4, SSR1, SSX2IP, ST13, ST14, ST3GAL4, ST6GAL1, STAP2, STARD3, STAT3, STAU1, STAU2, STIL, STIM1, STK11IP, STN1, STRA6, STRN4, STT3A, STX10, STXBP2, SUGP2, SUMF2, SUN1, SUPT20H, SURF2, SUSD2, SWI5, SYDE2, SYMPK, SYNCRIP, SYNE4, TACSTD2, TAF1B, TAF1C, TAF2, TARBP1, TASOR, TASOR2, TBC1D16, TBC1D17, TBC1D2, TBCC, TBCD, TC2N, TCEA2, TCF19, TCHH, TCIRG1, TCP1, TDP2, TDRD7, TECPR2, TELO2, TEP1, TF, TFAP4, TFRC, THADA, THAP4, THAP7, THBS1, THG1L, THOC3, THOC5, TIMELESS, TIMM21, TIPIN, TJP2, TJP3, TM9SF4, TMA16, TMCO1, TMCO4, TMEM106B, TMEM120A, TMEM132A, TMEM177, TMEM18, TMEM216, TMEM260, TMEM39B, TMEM79, TMEM8B, TMPO, TMPRSS2, TMPRSS3, TMPRSS4, TMTC4, TMX4, TNC, TNFAIP2, TNRC18, TOP1MT, TOPBP1, TOR1AIP1, TP53, TP53BP1, TPM1, TPR, TRAFD1, TRAPPC10, TRAPPC12, TRAPPC8, TRIM25, TRIM33, TRIM65, TRIP11, TRIP4, TRIP6, TRMT10C, TRMT6, TRMU, TRPV6, TSEN15, TSEN54, TSKU, TSLIG2, TSSC4, TST, TTC3, TTC38, TTC5, TTC9, TTYH3, TUBA1A, TUBB, TUBGCP6, TULP3, TUSC1, TVP23B, TXNDC17, TXNRD2, TYSND1, U2AF1, U2SURP, UAP1, UBAP2, UBC, UBE2J1, UBE2Q1, UBE2Q2, UBL4A, UBP1, UBR2, UBR4, UBXN11, UCK1, UCP2, UIMC1, UMPS, UNC13D, UPF3A, UQCR10, UQCRB, URB1, USE1, USP10, USP24, USP36, USP40, USP47, USP9Y, USPL1, UTP25, VAPA, VBP1, VCP, VEGFB, VEZT, VGLL4, VOPP1, VPS11, VPS33B, VRK3, WAPL, WDR13, WDR18, WDR3, WDR4, WDR41, WDR46, WDR55, WDR62, WDR76, WDR90, WDSUB1, WFS1, WIPI2, WNK1, WRAP53, WWC1, XRCC1, XRCC5, XRCC6, YARS1, YBX1, YBX3, YIF1B, YTHDC2, ZBED11, ZC3H11A, ZC3H13, ZC3H7A, ZDHHC12, ZFR, ZFYVE19, ZFYVE27, ZFYVE9, ZMAT2, ZMYM1, ZNF184, ZNF185, ZNF227, ZNF274, ZNF304, ZNF318, ZNF404, ZNF469, ZNF598, ZNF692, ZNF76, ZNF83, ZNF835, ZNF875, ZNG1B, ZNRD2, ZSCAN31, ZSWIM1, ZWINT, ZYX, ZZEF1
